Paper: PMC10316635 (part 3 of 6)
Gene lists read by software from the paper's tables and supplementary files (Rummagene). Names were converted to human gene symbols, whatever the organism studied; row order is not kept.

Column: 12885_2023_11095_MOESM6_ESM.xlsx-genes_OS_groups_loss-Gene_3
Caption: Supplementary Material 6
Genes (1199): SYCE2, INTS6, DIPK1C, HSBP1L1, THSD1, CBX3, SLC28A1, FNTA, SLC46A3, HOXA5, ARIH1, GPALPP1, ZNF442, DIAPH3, ADGRE2, SWSAP1, C1GALT1, PSTPIP2, ZNF441, FLT1, ZBTB18, RPS17, SNUPN, ZNF561, FREM3, CRTC1, RBFA, ZIC2, CHAF1A, CTXN1, GLCCI1, CRYL1, ABCE1, CCZ1B, ENOX1, OR4F15, EDNRB, PGLYRP2, DCAF15, AKAP13, VWA8, CYP4F12, PNPLA6, HOXA1, DCLK1, PRR20B, USHBP1, ST20-MTHFS, LRRN1, PLVAP, BCL2A1, TEX30, VPS36, LATS2, PROSER1, OR11L1, NEK5, GOLGA6C, LRRC28, MEDAG, CPLX3, IL16, COMP, DSG3, EPS15L1, ISG20, ZSCAN30, MEX3B, HGSNAT, NR2E3, OR2T10, PALM3, FUT5, C19orf38, GDPGP1, KCTD12, TMIGD2, RPS28, MIOS, N4BP2L1, FUT3, TMEM196, ZNF653, RFX7, RADIL, ASB18, ACSBG2, XPO4, INPP4B, GNG14, RAP2A, RGMA, TSPAN13, JUND, GJB6, FOXK1, SLAIN1, IL15, CELF4, SNAPC2, GATAD2A, AKAP11, ZNF823, STARD13, B3GLCT, CDX2, MRPS31, ZNF236, MTNR1A, CPB2, TPP2, POTEA, CSK, HOOK2, KCNRG, TFB2M, SH3BP5L, ATP8A2, ZNF414, LRRC63, MRPL57, MAB21L1, SETDB2-PHF11, CLK3, ZNF564, KL, CEP152, TRIM13, TM6SF2, UBA52, C1QTNF9B, STOML1, DET1, CCDC70, SMAD1, MEF2A, HAPLN3, DNAJA4, LRTM3, RPP25, SYNM, CD276, HOXA6, ABHD17C, RBM26, CRABP1, FBXL18, MRPL34, ZNF358, ZNF44, NR2F2, RXFP2, COLGALT1, TDRD3, EPG5, HOXA11, NFATC1, WDFY2, CCNA1, OR2W3, LOXL1, NOTCH3, WIPI2, OR2AK2, AHCTF1, FBXO22, ZNF396, FSD1, CTXN2, SAXO2, SIAH3, EDC3, TAX1BP1, TLR3, CNDP2, FRG1, NEO1, KANK2, CERS1, SIRT6, OR2T8, ZNF397, LACC1, TEX26, SLC12A1, PTGR3, ACAN, GALNT1, TTC23, OR6F1, STOML3, STX10, ZFAND6, POLR1D, OR2L8, AKAP8, ALG11, WIZ, CIB2, TMC3, SSBP4, KLF1, ADNP2, PRPF39, RNF216, IDH3A, SMAD9, SEMA6D, GTF2F2, OBI1, RSPH10B2, NIBAN3, PSPC1, ZNF440, CYP4F2, COG6, SLC14A2, SIN3B, SLC24A5, OR10H4, PDE4C, GSX1, SERPINB5, CACNA1A, BORCS8-MEF2B, ZNF791, LINGO1, BRCA2, SOSTDC1, EXOSC8, OR2T33, DAOA, ZNF558, ELAVL1, FCHO1, ZNF710, TMTC4, OR2T4, FHOD3, UTP14C, UBE2Q2, NLRP3, NTRK3, ZNF490, FAM221A, MYCBP2, USP12, CLN5, TSPAN16, MYEF2, CHD2, OR10H1, CD226, DNAJC15, RBAK, AIMP2, BNC1, DSC1, NUP58, SLITRK1, GOLGA6L9, SNX33, ARL4A, LRRC8E, WBP4, CLPP, TUBB4A, DAGLB, NRG4, LINS1, CAMSAP3, CCDC159, UHRF1, MPHOSPH8, GBX2, EPOR, TARS3, FBXW9, DUS3L, ABHD2, ACSBG1, MALSU1, SLC10A2, KIF26B, MCEMP1, DSEL, SEMA6B, PODNL1, CARM1, ZNF333, ZNF12, ZNF557, KDM4B, HMG20A, SH2D7, ACKR3, LPAR6, METTL21C, INSYN1, SLC10A7, SGCG, CD320, UNC13A, SUGP1, OR2T34, ZNF846, ZNF799, TGDS, OR7A10, EPHX3, PLIN1, ZNF496, CPEB1, CCDC169, PARP6, BBS4, MBD3L3, ARRDC5, ABCC4, RPL21, CHSY1, EIF3G, RCN2, TIMM44, SUGP2, ZNF426, RPRD1A, CLEC17A, HDGFL2, ELL, SERPINB3, PABPC3, TMEM161A, NCAN, SEC11A, MACC1, ZNF562, SH2D3A, SMARCA4, DGKH, SACS, ITGB8, CDH19, SYT4, GRAMD2A, CPAP, C19orf53, SENP8, CEMIP, SERTM1, KDELR2, ZNF592, NWD1, LRRC72, DSC2, OR2T11, SECISBP2L, PCDH20, GTPBP3, RCCD1, MAPRE2, DNAH11, ANKRD61, SAFB, THSD7A, ALDH1A3, IQGAP1, PIERCE2, TNFSF11, OR2B11, BRD4, CYP4F22, ASF1B, ATP12A, ACOD1, CATSPERD, PLIN5, TWIST1, FEM1A, DSC3, EBPL, NALF1, EEF1AKMT1, GJA3, SUGT1, CERS3, RCBTB2, PEX11A, SERPINE3, ADGRE3, ZSCAN2, UFM1, AGR3, KLHL28, KANK3, FBXO15, ADAMTSL3, IQCN, EDNRA, GOLGA6L4, MTIF3, IL17D, MBD3L1, ZFP42, OCEL1, KPNA3, KLF2, HOMER2, SLC25A15, ZDHHC4, SPART, SERPINB8, OR2C3, ARGLU1, TNFSF13B, HAUS1, CDADC1, MAP2K7, LPAR2, MOCOS, CNST, SOX21, FAT1, VAV1, COXFA4, OR2T1, ARRDC4, SYDE1, CRB3, ANGPTL8, TEKTL1, ST8SIA2, PDLIM3, RNF17, OR14I1, EVX1, RPA3, ISLR2, F11, ADPGK, RASGRF1, SETBP1, MLNR, MEF2B, HNRNPM, SOCS6, TNFSF9, LSM6, HOXA9, OR2M4, TMEM184C, PKM, CLEC4M, PDE8A, PDX1, OR2T3, COX5A, CTSH, SERPINB10, KHSRP, LRRK1, POMK, TNFRSF19, PET100, HS6ST3, SP4, MPND, SLC25A23, TMEM38A, NDUFA11, FUT6, RTBDN, RLBP1, PRR20D, F2RL3, RB1, SNX10, FGF9, TNRC18, PTPN9, ERCC5, MISP3, ARL11, ACER1, XAB2, GPR180, NETO1, NMB, PML, ABHD13, FARSA, OR2T5, REX1BD, NOL4, SERPINB13, OR2T27, HEXA, RHCG, ZMYM5, ZNF516, NHLRC3, OR13G1, TBC1D2B, OR2L2, TRA2A, FBN1, ZNF853, MCTP2, ERICH6B, ABCB5, HMSD, ZNF844, RNF125, DSG1, AP1M1, ZC3H13, RGCC, AHR, CSPG4, DNM2, PRPS1L1, CAPS, GTF2F1, HOXA13, SLC25A30, HDGFL3, ZNF709, CDK8, CYB5A, TMED3, PCCA, DORIP1, FANCM, ZNF763, INO80C, ADAMTS10, ESD, PRR36, RAMAC, UBL7, ZNRF4, RNF6, RETN, PARD6G, HOXA4, P2RY11, DDA1, POGLUT2, FREM2, BST2, EFL1, HOXA2, C18orf63, USPL1, MAN2B1, NR2C2AP, ADAMTS7, C3, SIGLEC15, TRAPPC8, CLEC4G, COMMD6, UBXN6, HOXA10, ADAMTS17, CCDC126, LYSMD4, GAREM1, CD70, GPNMB, OR2G2, USP42, YJU2, USP38, LMAN1L, CDH2, ALKBH7, AUTS2, SCCPDH, LRG1, MCOLN1, FBXL12, CAB39L, PGPEP1, CCDC169-SOHLH2, HOXA7, BIVM-ERCC5, ELOF1, PSMA4, GGACT, KXD1, MMAA, SAXO5, NFE2L3, ELAVL3, ZNF627, WDR83OS, FAM32A, IDH2, ZNF136, TUBA3C, CCZ1, FKBP8, GYPA, CYP4F3, B4GALT6, SPC24, PSTPIP1, CFAP96, SMIM7, FAH, SETDB2, ARPIN-AP3S2, AGR2, OR1C1, TOGARAM1, ARMC6, VPS4B, CNMD, SPRYD7, FURIN, NXPH1, IGF1R, PBX4, MESD, MTUS2, ANKMY2, DACH1, SOHLH2, CREB3L3, COMMD4, CC2D1A, POSTN, OR2G6, OR2L5, LSM4, ZNF20, PDS5B, DENND1C, JUNB, SHC4, NANOS3, NDUFA7, CHRNB4, PRKCSH, OR10H2, ZIC5, HNRNPA1L2, BCL2, MTHFS, ETV1, PCDH9, GOLGA6A, HHIP, NPVF, SPMIP4, TRIR, SCAMP2, NEK3, SH3GL1, CBY2, PHF14, DNMT1, PIK3C3, CYP11A1, GPR108, RAB3D, SERPINB7, UMAD1, ZNF69, CFAP161, MICOS13, PRAM1, SCAMP5, OR2L13, CCDC33, CYP1A2, EBI3, PPCDC, GPR12, MED4, INTS15, GSDME, NRTN, CSNK1A1L, PEX11G, CHERP, ALG5, TSPAN3, MRI1, RAC1, NUP42, PCSK6, UNC45A, HCN4, GYPB, ANKLE1, TICAM1, POMP, ZSWIM4, ODAD3, URAD, TRIP10, OR4F6, TYW1, COPS8, RCBTB1, MYO9B, CASP14, EVI5L, TXNL4A, DOCK6, CCDC122, MVB12A, CATSPERE, UPF1, MAB21L2, RANBP3, MESP1, SCIN, PIBF1, PRC1, BZW2, LONP1, STAP2, ANGPTL6, CYCS, SP8, GALR1, DOK6, CDH7, DLEU7, HSH2D, GET3, AGBL1, RNASEH2B, DRC11, FAM174B, C19orf44, PRMT9, ZNF560, PRR20E, AP3B2, ARPIN, SNX13, KIAA1328, TICRR, PARP4, ZNF433, ANO8, SLITRK5, OR7A5, HTR2A, TMEM106B, KLHL25, SLCO3A1, OR10H5, WHAMM, TSSK6, SHFL, SELENOS, PRR20A, FES, SKIC8, DHRS12, ABHD8, DIS3, FERD3L, ATP5F1A, UBL5, DSG4, PRR20C, HIBADH, CALN1, GOLGA6L10, SHISA2, GCSAML, SORBS2, RFX2, KLF12, PRR22, HYKK, TMED1, INSR, CNN1, ZNF700, RAB8A, ZMYM2, PLIN3, FLT3, TMEM205, CIMAP1C, POU4F2, SUCLA2, TM2D3, SAFB2, FCER2, FBN3, SHD, KCTD4, PEAK1, BTBD1, TRIM58, TNFSF14, SAP18, NPY, PPAN, CYP1A1, NDUFA13, SIN3A, DGKB, UBL3, FSD2, CHRNA5, OSBPL3, ELP2, TMEM266, MIPEP, RIT2, UCHL3, CKAP2, KBTBD7, MRPL46, KIF7, OR2L3, SCEL, NUFIP1, ZNF695, TPGS2, OR7C2, N4BP2L2, PRMT2IP, RTTN, NEIL1, PYGO1, VPS33B, SCAPER, MEP1B, CRTC3, HOXA3, FAM216B, SLC25A52, ZNF121, JAZF1, C19orf67, ARID3B, FOXO1, ARHGEF18, OR1I1, MBP, SLC14A1, MAST1, PAN3, PCP2, IFT88, HOMER3, C15orf40, KLF5, MLLT1, RLN3, COPE, MZT1, FKBP3, VMAC, PSPN, KBTBD6, GCDH, POLG, PMS2, ASB7, AKAP8L, CDCA7L, FSCN1, OR2T12, STK31, BEST2, LMO7, CCDC178, VN1R5, MEOX2, AP5Z1, TM6SF1, ATP9B, OR2T35, ITM2B, LRCH1, SNRPA1, ISL2, TMEM202, ZNF443, TTR, FAM50B, TTC29, OR7A17, RFXAP, PGPEP1L, NUDT15, MMD2, SEMA4B, RAPGEF5, EIF2AK1, CCPG1, ZNF439, HMGB1, MTMR6, MYO1F, SLC27A1, OR2G3, CCL25, KATNAL1, LDLR, MED26, SERPINB2, DNAAF4, OR2M2, IER2, OR14C36, MPI, REC114, ZNF316, CIB1, DESI2, TSC22D1, BORCS8, YIPF2, CTDP1, GTF3A, LRRC25, MARCHF2, PRKACA, GJB2, GOLGA6D, NPTN, PRDX2, DHPS, TSHZ1, DTNA, MAP1S, SLC39A6, AGMO, GALNT17, NDFIP2, HSPH1, OR2T29, SLC25A42, LHFPL6, PCDH8, MYO9A, C18orf21, ACP5, MYO16, AP3S2, MICU2, DUT, BLM, FRY, CERS4, OR2M3, C4orf51, STXBP2, GAB1, IGF2BP3, CYP4V2, ZNF774, CREB5, ITGBL1, OLFM4, TIMM21, LYPD8, ZNF692, PGBD2, SEMA7A, KLKB1, GPC6, FANCI, ALOX5AP, PCDH17, GYPE, ZNF669, PAPOLB, TYW1B, ANKRD24, SH3GL3, NFIX, ELF1, ANKRD34C, TIMM29, CALR3, UFSP2, SAMD1, SALL3, MRPS11, USE1, CYP4F11, NGRN, KLHL1, SPRY2, ARNT2, CLYBL, LIG4, CIB3, OR2M5, AEN, POU4F1, TPTE2, RFX1, MESP2, SERPINB4, FAM124A, PPAN-P2RY11, HDAC9, SLC29A4, KLHL26, TPM4, OR7C1, NACC1, ZNF670, TRPC4, RGL3, PLPPR2, ZNF878, CRPPA, POLR1F, HNRNPU, SMYD3, ICA1, CRLF1, ECSIT, SLC35E1, BRME1, CYP4F8, SUPT20H, MBD3L2, ZNF124, STARD5, SERPINB12, NALCN, ZNF407, BORA, OR2M7, TRAPPC5, PGLS, HACL2, MUC16, OR2T2, SERP2, GDF15, RNF138, GMIP, TMEM221, SMARCA5, ADGRE1, MFGE8, DNASE2, MAU2, EPSTI1, ANPEP, HYCC1, NBEA, BIVM, DDX49, CYTH3, LRBA, TBC1D21, LYL1, TOMM7, CHRNA3, PHF11, SLC1A6, SBDS, ANAPC10, PTPRS, WASF3, CELF6, HAUS8, WDR93, C1QTNF9, RAB11B, UGGT2, STRA6, ZDHHC20, RPL36, PXDC1, CBLN2, MINAR1, NXNL1, TBC1D4, KLHL14, MBD3L4, NAA16, FAM149A, ZNF625, YJEFN3, RSPH10B, DAND5, ACTB, HSD11B1L, GOLGA6B, DCT, STEAP1B, WDR73, MAN2A2, CPAMD8, FNDC3A, ZAR1L, TNPO2, OR14A16, MTRF1, CYSLTR2, OR2Z1, KLHL7, SLC66A2, DRC8, RFC3, DSG2, WDR83, CALR, RASAL3, GADD45GIP1, TMX3, ADGRL1, SMIM2, VWDE, HDDC3, ZNF672, ETFA, ZNF563, OR2T6, ANGPTL4, ZNF491, LNX2, KDSR, QTRT1, RAD23A, FAM220A, SLC7A1, TRMT1, EFNB2, TRIML2, TPT1, SV2B, FAM219B, RASL11A, IREB2, NR2F6, TGFBR3L, ZNF24, CILP2, CNDP1, ULK3, COG3, OTUD4, RFXANK, ISYNA1, CCDC102B, SPATA13, SPMIP3, SKAP2, MORF4L1, RUBCNL, CD209, KCNG2, TRIML1, ISLR, SPATS1, TLNRD1, YJU2B, ADSS2, BABAM1, FBXL3, MAN2C1, OCM, COX20, ACTL9, SERPINB11, SMIM21, RNASEH2A, HAPLN4, EID1, HNRNPA2B1, IMP3, SLC25A41, COL28A1, PLIN4, RBAK-RBAKDN, OR10H3, IL27RA, ASXL3, MBD3L5, GDF1, ZNF827, GRID2IP, ALPK3, IL6, ATP7B, AMER2, LCP1, SKA3, CCDC110

Column: 12885_2023_11095_MOESM6_ESM.xlsx-genes_OS_groups_loss-Gene_4
Caption: Supplementary Material 6
Genes (617): BRIP1, TMEM102, CNTD1, ASGR2, SUMO3, CHRNB1, TVP23C-CDRT4, HBS1L, CDKN2A, WNT3, NGFR, TFF3, PRAC1, SLC16A11, GAST, MYL4, INTS2, DRG2, COPZ2, C2CD2, MRPS23, WNT9B, ZBTB5, DHX58, RAB5C, GUCY2D, FXR2, PSME3, KRTAP10-5, NTN1, ASPA, PMP22, SLC25A35, KIF2B, MYOCD, COASY, MED31, POFUT2, TTC19, DEFB1, ERG, NCBP3, PNPO, RAP1GAP2, PIK3R6, HAP1, SHPK, NT5M, EFCAB13, ITGA3, TENT4B, OR1D2, ADPRM, PTGES3L-AARSD1, MRC2, B3GALT5, ALOX12, MBTD1, HSF2BP, NLRP1, METTL2A, OR4D2, FTCD, ATP6V0A1, CTDNEP1, FAM3B, WNK4, ATP2A3, MYH13, OR4D1, RSPH1, DNAH9, TEKT3, LRRC75A, ZNF18, IFNA4, FRMPD1, ZNF286A, SCO1, ZBTB21, DRC3, PKNOX1, MRPL10, RPL26, FBXO10, EZH1, RNF112, ZBTB4, ZNF594, DVL2, EMC6, SCIMP, TFF2, KRTAP10-9, KRT14, CFAP410, GNGT2, PPM1E, IFNA21, HES7, RNF43, CA10, DNAH2, RNASEK, SLX9, CAVIN1, P2RX1, IFNA6, DGKE, CD68, FBXO39, IFNB1, DLX3, ATP1B2, MYH8, CA4, RASD1, SP2, HEATR3, LRRC3, NKIRAS2, EPN2, AIPL1, OR1E1, OR3A1, CTRB1, ITGB3, C16orf78, ARHGAP44, SOX15, KRT17, DHRS7C, SHB, LOC728392, ATP5MC1, KRTAP10-3, NCOR1, TRIM16, IFNA7, SRSF1, MLST8, PIMREG, AHI1, FBXW10, MYH4, SLC35B1, TSPOAP1, G6PC1, SGCA, TRPV3, CCDC144A, ALDH3A1, IFNA16, MX1, STX8, MYH1, EXOSC3, TRAF7, PDK2, GIP, CTNS, CLEC10A, UBE2Z, PKD1, MAPK7, IFNW1, TFF1, IFNE, SHBG, TMEM92, BRCA1, GAS7, POLR1E, ADCY7, RAI1, HACD4, CTRB2, PSMC3IP, XAF1, VMP1, CCDC182, SP6, SHMT1, PLD6, MIEF2, NME1-NME2, IFNA5, EIF5A, SLC13A5, ODF4, RRP1B, TUBD1, LRRC37A, GABARAP, UMODL1, MRPL27, TRPV1, EME1, SPATA20, ZNF624, ALDH3A2, KRTAP10-12, MIS12, EFCAB3, FAM117A, DHX33, GPS2, MAP2K4, HOXB8, MTMR4, IFNA1, LRRC59, COL1A1, CDRT15L2, SPATA32, MTAP, NT5C3B, ZZEF1, ACADVL, SMCR8, VPS25, LRRC46, CRHR1, KRTAP10-11, PHF23, PDXK, HOXB9, CDK5RAP3, AURKB, PER1, SAMD14, PIGL, CBX1, IFNA14, TEKT1, PTTG1IP, CDC27, GRAPL, DHX40, NUP88, SKA2, MYH2, TNFSF12-TNFSF13, SAT2, FBXW10B, ITGB2, GRHPR, KDM6B, LPO, TVP23B, LSS, CTC1, PRR11, ICOSLG, MYH3, DLG4, SACK1G, UBASH3A, PHB1, POLR2A, GLP2R, KRABD2, USP32, B4GALNT2, S100B, GRAP, BCAR1, TRAPPC10, UBE2G1, KRTAP10-4, TTLL6, KPNB1, TAX1BP3, TOB1, U2AF1, ASGR1, GOSR2, MAP3K14, TMEM88, GATD3, IFNA8, PCNT, RUNDC1, YBEY, TNFSF12, ELAC2, LLGL1, OR1G1, EPN3, USP6, MYB, HOXB5, ZSWIM7, SPEM1, OR1A2, MED13, ELP5, CBS, TOM1L1, TVP23C, SPOP, CLUH, IFNA13, SIK1, BRICD5, SPAG9, CSTB, ARL17A, ERVH48-1, RPRML, NME2, ANKFY1, RPAIN, LGALS9B, RNFT1, USP43, SLC47A2, C17orf67, HSPB9, HSD17B1, MPO, VAMP2, FMNL1, MLLT3, NEURL4, SNF8, GID4, GSG1L2, KRT9, TMEM95, TNFSF13, CALCOCO2, SNX11, NXPH3, ZNF652, MYCBPAP, PAFAH1B1, CLTC, CENPV, AIRE, ZNF423, MCPH1, KLHL10, TAC4, NDEL1, BRD7, CAMKK1, ETS2, KLHL9, BCL6B, XYLT2, ANGPT2, HSF5, CCDC42, CBLN1, UBE2G2, SPDYE4, BORCS6, STAT5A, COA3, KRTAP12-1, PCBP3, CASKIN1, C21orf58, KCNH4, SKAP1, SUPT4H1, ACAP1, VAT1, PEMT, IFNA2, DERL2, PIK3R5, RSAD1, SCRN2, ABCC3, HOXB3, SLC37A1, DYNLL2, SLC35G6, COPS3, KRTAP12-4, XKR5, TMEM220, KRTAP12-3, RIPK4, TLK2, OSBPL7, PIRT, STAT3, PHOSPHO1, SPATC1L, COL18A1, HOXB13, MYH10, RETREG3, GHDC, BECN1, YPEL2, LRRC37A2, PLSCR3, COIL, TBC1D28, SENP3, MCM3AP, RAMP2, ABCG1, KRTAP10-10, IFI35, CRYAA, PDE9A, TRIM25, PTRH2, TSPEAR, CDRT15, PTGES3L, SCPEP1, SPEM2, HOXB6, CHAD, TRIM37, CNTNAP1, CDRT4, FOCAD, OR3A3, ARHGEF15, PPP1R9B, PLEKHH3, VEZF1, TMPRSS2, COL6A2, TRPV2, RPS6KB1, TBC1D26, MSI2, FLCN, RABEP1, KRTAP12-2, COX10, PGP, KAT7, NOG, ITGAE, RAD51C, TP53, RNF222, KRTAP10-2, ANKFN1, TRPM2, MFSD6L, HOXB4, TUBG2, TOP3A, IGF2BP1, C1QBP, NME1, SPECC1, PRAC2, AOC3, ANKRD40, CFAP52, GJD3, PLEKHM1, LGALS9C, ATPAF2, MPDU1, MKS1, HS3ST3B1, OR3A2, UTP18, B9D1, KRT16, PRKN, STH, TXNDC17, RCVRN, PRPSAP2, CNEP1R1, TOM1L2, HOXB2, KIAA0753, JUP, TOMM5, TRMT10B, TEX14, MED9, OR1A1, NDUFV3, CNTROB, SLC25A51, P3H4, HASPIN, USP22, HOXB1, EPX, OR1E2, ADORA2B, RAB26, BACC1, LINC02210-CRHR1, PITPNM3, STAT5B, NSF, EFNB3, HCRT, MYO15A, CCR10, ALKBH5, ZNF287, FLII, C17orf100, RND2, KRT19, NAGLU, AGPAT5, ODAD4, TBKBP1, AARSD1, FKBP10, CUEDC1, SLC47A1, GDPD1, RPL27, IFNA17, HEATR6, TRAPPC1, UBB, KRTAP10-8, PRDM15, ARL17B, MLX, ALOXE3, DSCAM, SEPTIN4, RANGRF, SREBF1, STXBP4, CYB5D1, IGSF5, WFIKKN2, EIF1, CLDN7, SLC5A10, SLC19A1, SPPL2C, KCNAB3, COX11, LUC7L3, MFAP4, DIP2A, KRTAP10-6, SPATA22, PFKL, SMG8, CACNA1G, NAA38, WRAP53, TNFRSF13B, ACSF2, ZNF385C, IFNA10, EIF4A1, TMEM256, PRMT2, DLX4, PRR15L, KCTD11, ACLY, TBX21, TNK1, SLC16A13, WDR4, TMPRSS3, KAT2A, MPRIP, ADARB1, AKAP10, KRTAP10-7, MAPT, NPEPPS, FGF11, KRTAP10-1, KANSL1, NFE2L1, OR1D5, COL6A1, TUBG1, DCAF10, MARCHF10, MX2, HOXB7, RRP1, HS3ST3A1, CHD3, CYB5D2, WSCD1, DNMT3L, NLGN2, BACE2, ARHGAP27, ALOX15B, PCP4, ULK2, DNAJC7, PWP2, EVPLL, AOC2, AGPAT3, KLHL11, P2RX5, TMEM107, CNP, ZCCHC7, ABI3, PFAS, ALOX12B, AKAP1

Column: 12885_2023_11095_MOESM6_ESM.xlsx-genes_OS_groups_loss-Gene_5
Caption: Supplementary Material 6
Genes (668): DHRS12, NUP188, MBD3, ZNRF4, MATK, FANCC, FAM120AOS, PLPPR3, CACTIN, LMNB2, CENPV, LRRC8A, MTIF3, APBA1, OR7E24, FBXL12, KBTBD6, SHISA6, ELF1, ZSWIM7, MBP, GALR1, PRSS57, CNDP2, SERPINB8, PTGR3, ZFAND5, TNFRSF19, RCBTB2, IZUMO4, PGM5, SUPT20H, NUDT15, FGD3, SLC15A1, C3, TGDS, DNAJC15, FBP2, RBFA, ELANE, SETX, GNA11, UBL3, SPACA9, ENOX1, NUFIP1, PEAK3, NDFIP2, ECM2, PRXL2C, PRTN3, TUBA3C, KLF12, PLIN5, VPS36, LHFPL6, CBLN2, TBC1D4, SPTAN1, CBARP, TBXA2R, NEK5, GNA15, ZAR1L, MISP, KDSR, SLTM, CPAP, TJP3, GADD45B, STXBP1, PLK5, ZNF236, CFAP77, SLITRK5, CARD19, MTRF1, PIP5K1C, CDH7, SERPINB10, OR7G3, IER5L, PABPC3, RPL36, PCDH17, SLC25A23, RGCC, CATSPERD, MFSD12, ABHD17B, ATCAY, SMIM24, PCCA, MIDN, TOR1B, TCF3, STK24, LMO7, ADAM10, FOXO1, LRCH1, NDUFA11, GZMM, CRYL1, MYCBP2, METTL21C, SEMA6B, RNF17, LACC1, RPS15, NTNG2, N4BP2L1, LPAR6, TIMM13, TPP2, ALKBH7, LRG1, ATP9B, TOR1A, OR1M1, BORA, SUSD3, ARL11, SOCS6, PLPP2, ZER1, BARX1, MICU2, TMX3, CDH19, GIPC3, DIS3, SBNO2, TIPE1, TRPV2, CREB3L3, OXGR1, MZT1, PTPA, MEX3D, HMG20B, ZNF555, TSHZ1, ZNF624, FXN, CCDC180, TRPC4, IFT88, STAP2, GNG7, C9orf85, XPO4, AK8, MIPEP, PTPDC1, ZMYM2, PIP5K1B, SCAMP4, DCLK1, SF3A2, SERPINB13, ADAMTSL5, HABP4, C19orf25, SKA3, PIAS4, CLDN10, SIRT6, FLT3, C18orf63, MKNK2, LRRC63, CCNB2, SLC25A41, ENDOG, UGGT2, EFNA2, DAZAP1, ZFR2, MED27, NCLN, DOK6, ZNF57, POSTN, MBD3L1, SLAIN1, MADCAM1, NINJ1, ZNF556, NRTN, TRIM13, ANKRD24, MYDGF, TNFSF11, TLE5, TMEM259, BICD2, GPR12, WBP4, DDX31, KATNAL1, CAB39L, SMIM2, KLF9, MLLT1, ERCC5, SMC5, SPATA13, POLR2E, CYB5A, RANBP3, KCNRG, TMEM252, SMAD9, CCNA1, GPR180, LRRC75A, ZNF177, DAOA, CNDP1, ZIC2, PRKACG, NUTM2F, SETDB2, TSTD2, XPA, C9orf50, TMOD1, ZNF510, MRPS31, FBP1, FEM1A, ALG11, CIRBP, ACER1, VPS4B, NCBP1, FNBP1, CCDC122, HSPH1, REEP6, ARRDC5, CBY2, FAM124A, OLFM4, OR7G2, CCDC102B, CDC34, WDR18, ZNF169, CRB3, MIER2, KCNG2, GTF2F1, THOP1, ZNF407, PRRX2, CRAT, FSTL3, VMAC, PTPRS, KLF16, CHAF1A, PCDH9, C1QTNF9B, NALCN, SLC71A2, ZNF77, COG6, CSNK1A1L, SGCG, S1PR4, ALOX5AP, BTBD2, MYO16, COMMD6, TUBB4A, KYAT1, TNFSF9, REXO1, CDADC1, SERTM1, DSEL, LIPC, NUP58, PTGES, PRR20C, ZDHHC12, SEMA6D, MAP2K2, CDC14B, MOB3A, ADAT3, ERICH6B, SUGT1, SH3GL1, ZMYM5, RPL21, RFC3, APBA3, CELF5, HS6ST3, CCDC144A, BCL2, ZNF560, PPP6C, FNDC3A, TSC22D1, EEF1AKMT1, IPO5, CNN2, WNK2, UQCR11, GPC6, MYO1E, TEX30, ZNF554, SCEL, DOT1L, KLF5, TNFSF14, ATP8B3, MED16, SLC10A2, WDFY2, ARGLU1, RNASEH2B, GSX1, CLYBL, NHLRC3, MRPL54, SHC2, FBXO15, SACS, LSM7, ATP8A2, SOHLH2, FSD1, WASF3, DYNC2I2, C1QTNF9, DOLK, BARHL1, UTP14C, ERCC6L2, THSD1, EBPL, CAPS, AOPEP, NALF1, SALL3, HSD11B1L, RNF6, RASL11A, SLC46A3, GJB2, ARHGAP45, CENPP, USP12, GFI1B, PRR22, URAD, RNF126, GGACT, TRPM3, DPP9, RBM26, UBB, DIAPH3, ABCA7, FAM78A, LONP1, USP20, BIVM, B3GLCT, ZNF317, HMGB1, SETDB2-PHF11, KCTD4, LCP1, ZNF287, PTBP1, BSG, NBEA, SPART, LINGO3, ABCC4, RFXAP, TEKTIP1, HSPA5, PSPN, DIPK1C, ALG5, HMSD, ZNF516, KDM4B, R3HDM4, TDRD3, SERPINB3, TNFSF13B, CTDP1, PHF11, TPT1, PIBF1, FGF9, FBXL3, TICAM1, LIG4, CPB2, PDS5B, SH3GLB2, ZNF559, MBNL2, PRR20A, PTCH1, PTAR1, PLIN4, RABEPK, SERP2, PABIR1, TLE6, CDK8, SHD, FUT3, MICOS13, EBI3, SLITRK1, IL17D, CCDC169-SOHLH2, SPRYD7, OR7D4, NEK3, GLE1, SMIM21, POMP, C2CD4C, MPND, TPGS1, UCK1, GRIN3B, COG3, PKN3, SAP18, TMPRSS9, LNX2, CCDC70, POGLUT2, TMTC4, ZBTB7A, FAM120A, NCOR1, RXFP2, ATP5F1D, EDNRB, ADNP2, UHRF1, EFNB2, CLPP, SET, C9orf57, FLT1, PARP4, SLC25A30, NTMT1, LDHAL6B, TPTE2, SGTA, SERPINB12, PARD6G, MTUS2, SERPINB4, FREM2, MRPL57, KL, KLHL1, MAMDC2, CLN5, ENTREP1, SPMAP2, DOHH, PRR20E, DENND1C, HSBP1L1, ZNF367, GTF3A, CD226, GPALPP1, PAN3, MIGA2, PCDH20, TBC1D13, SOX21, IPPK, SERPINB11, HCN2, ATP12A, NAA16, HDGFL2, RUBCNL, DLEU7, STARD13, TXNL4A, ABHD13, ZIC5, RAPGEF1, INTS6, OR7D2, SPOUT1, TTF1, DZIP1, MAB21L1, MPHOSPH8, AKAP11, ACOD1, BRCA2, SAFB, SERPINB7, ATP7B, PRR20D, SAFB2, STOML3, FUT6, ZNF699, ITGBL1, PRR20B, VWA8, PHF2, CFAP95, LRTM3, PIGL, PROSER1, NUTM2G, PLPP7, AZU1, SLC39A3, APC2, OAZ1, ONECUT3, CCDC169, DIRAS1, N4BP2L2, AP3D1, SPPL2B, POMT1, CKAP2, DAPK3, MLNR, POLR1D, HNRNPA1L2, PALM, DACH1, DUS3L, AMH, FARP1, GJA3, CNMD, TIMM21, KISS1R, YJU2, FUT5, GAPVD1, KPNA3, ZNF484, SIAH3, POLRMT, KHSRP, NETO1, TLE2, ZC3H13, PLEKHJ1, PDX1, RTTN, SERPINB5, UFM1, SLC7A1, UCHL3, RB1, CEMIP2, PLIN3, PHYHD1, OBI1, UBXN6, TTC19, SLC25A15, PRRC2B, NMRK2, GJB6, NFATC1, AMER2, SUCLA2, CTSV, RAX2, ZNF266, NDUFS7, DNAJC3, FAM174C, LATS2, POU4F1, FZR1, SLC35D2, UBL5, KBTBD7, OR7G1, CIMAP1D, GTF2F2, MEDAG, JSRP1, DOLPP1, TSC1, RNF113B, RFX2, TEX26, SERPINE3, MINDY2, TDRD7, PCSK4, HTR2A, TMIGD2, GTF3C4, FRY, GAMT, EXOSC8, ARID3A, MTMR6, CDX2, DGKH, SERPINB2, SLITRK6, CD70, ITM2B, ZNF782, HSD17B3, STK11, RCBTB1, KCTD12, ACSBG2, MED4, SHISA2, RNF111, FGF22, ESD, ZNF846, SPRY2, SLC66A2, CFD, EEF2, USPL1, FAM216B, CYSLTR2, ABHD17A, C9orf78, RAP2A, GDA, CSNK1G2, PSPC1, BIVM-ERCC5, ZDHHC20, MUC16, PCDH8, EPSTI1, GPX4, ASB6, TJP2, NFIC, DCT, ODF2, ZNF559-ZNF177

Column: 12885_2023_11095_MOESM5_ESM.xlsx-amp_genes_conf_99-19q12
Caption: Supplementary Material 5
Genes (10): UQCRFS1, C19orf12, ZNF726, PLEKHF1, ZNF254, CCNE1, ZNF536, VSTM2B, POP4, URI1

Column: 12885_2023_11095_MOESM5_ESM.xlsx-amp_genes_conf_99-22q11_23
Caption: Supplementary Material 5
Genes (10): GSTT1, LOC391322, CABIN1, GSTT2, SLC2A11, DDT, GSTT2B, MIF, GSTT4, DDTL

Column: 12885_2023_11095_MOESM5_ESM.xlsx-amp_genes_conf_99-1q21_3
Caption: Supplementary Material 5
Genes (20): SNX27, TCHH, S100A10, THEM4, C2CD4D, TUFT1, MRPL9, THEM5, OAZ3, LINGO4, CELF3, RPTN, RIIAD1, TCHHL1, FLG2, RORC, S100A11, TDRKH, HRNR, FLG

Column: 12885_2023_11095_MOESM5_ESM.xlsx-amp_genes_conf_99-1q22
Caption: Supplementary Material 5
Genes (16): GON4L, YY1AP1, UBQLN4, LAMTOR2, SYT11, SEMA4A, MEX3A, KHDC4, RXFP4, DAP3, RAB25, LMNA, SSR2, RIT1, SLC25A44, ARHGEF2

Column: 12885_2023_11095_MOESM5_ESM.xlsx-amp_genes_conf_99-3p25_1
Caption: Supplementary Material 5
Genes (8): FBLN2, HDAC11, CHCHD4, TMEM43, WNT7A, XPC, NUP210, LSM3

Column: 12885_2023_11095_MOESM5_ESM.xlsx-amp_genes_conf_99-3q26_31
Caption: Supplementary Material 5
Genes (6): GHSR, NCEH1, SPATA16, TNFSF10, FNDC3B, ECT2

Column: 12885_2023_11095_MOESM5_ESM.xlsx-del_genes_conf_99-19p13_2
Caption: Supplementary Material 5
Genes (6): ZNF559, ZNF699, ZNF177, OR7E24, ZNF559-ZNF177, ZNF266

Column: 12885_2023_11095_MOESM5_ESM.xlsx-del_genes_conf_99-5q31_1
Caption: Supplementary Material 5
Genes (27): SKP1, KIF3A, CSF2, SEPTIN8, SHROOM1, P4HA2, PDLIM4, RAD50, VDAC1, FSTL4, CCNI2, IL4, IL5, SLC22A4, SLC22A5, IL13, SOWAHA, TCF7, AFF4, GDF9, HSPA4, IRF1, UQCRQ, LEAP2, PPP2CA, C5orf15, ZCCHC10

Column: 12885_2023_11095_MOESM5_ESM.xlsx-del_genes_conf_99-19p13_3
Caption: Supplementary Material 5
Genes (195): TEKTIP1, THOP1, TIPE1, MFSD12, PLPPR3, MKNK2, PIP5K1C, C2CD4C, CRB3, TLE6, CDC34, CSNK1G2, MBD3, CIMAP1D, PALM, SEMA6B, RNF126, ZNF555, PSPN, MED16, ZFR2, ARID3A, KLF16, ATCAY, GAMT, MEX3D, MAP2K2, PTPRS, ABHD17A, ALKBH7, LSM7, ZNF556, POLR2E, LINGO3, NMRK2, MIER2, SLC25A41, OAZ1, CFD, FAM174C, PLIN3, STK11, SBNO2, GIPC3, CELF5, DOT1L, PIAS4, NDUFS7, FEM1A, KISS1R, LRG1, LMNB2, SH3GL1, MPND, FSD1, BSG, DOHH, CBARP, SLC25A23, SCAMP4, MISP, TICAM1, TBXA2R, GTF2F1, MLLT1, TPGS1, BTBD2, YJU2, CACTIN, MADCAM1, SHC2, TLE2, CNN2, SPMAP2, ZNF554, ZBTB7A, DAZAP1, REXO1, S1PR4, SGTA, GNG7, EBI3, SHD, NDUFA11, RANBP3, UHRF1, CIRBP, GZMM, STAP2, TNFSF9, ATP8B3, TUBB4A, ARRDC5, SAFB, UQCR11, MATK, ADAMTSL5, SMIM24, PEAK3, TLE5, SAFB2, PLIN4, NCLN, SF3A2, GNA15, KDM4B, DENND1C, ACSBG2, HCN2, TMPRSS9, AP3D1, PLIN5, HMG20B, WDR18, CHAF1A, ONECUT3, MOB3A, KHSRP, PRTN3, APC2, ZNF57, DIRAS1, DUS3L, PLEKHJ1, GPR108, ATP5F1D, EFNA2, CATSPERD, DAPK3, SPPL2B, PRSS57, C3, PLK5, PRR22, AZU1, FUT6, FUT3, MYDGF, IZUMO4, ARHGAP45, DPP9, TCF3, VMAC, FSTL3, RFX2, NFIC, TNFSF14, MRPL54, TINCR, APBA3, HDGFL2, CLPP, CAPS, RPS15, RAX2, CD70, ACER1, AMH, RPL36, ABCA7, ANKRD24, PLPP2, ZNRF4, GPX4, OR4F17, TIMM13, FGF22, GRIN3B, CREB3L3, MICOS13, R3HDM4, TMIGD2, ELANE, GNA11, C19orf25, ADAT3, POLRMT, GADD45B, PTBP1, TMEM259, REEP6, FZR1, PCSK4, TJP3, LONP1, NRTN, FUT5, EEF2, HSD11B1L, UBXN6, ZNF77, SIRT6, MIDN, SLC39A3, JSRP1

Column: 12885_2023_11095_MOESM5_ESM.xlsx-del_genes_conf_99-11q23_1
Caption: Supplementary Material 5
Genes (108): NNMT, PAFAH1B2, DRD2, CUL5, AASDHPPT, FDXACB1, SCN4B, APOA4, C11orf71, PCSK7, TTC12, REXO2, FXYD6-FXYD2, SDHD, BUD13, CD3G, FXYD2, DLAT, RNF214, SCN2B, MPZL2, HTR3A, TIMM8B, ELMOD1, ARCN1, NXPE4, CD3E, ATM, RAB39A, ANKK1, C11orf87, TEX12, TAGLN, POU2AF3, HTR3B, NCAM1, PTS, NXPE2, JAML, NPAT, HSPB2, ALKBH8, CWF19L2, IFT46, SLC35F2, DSCAML1, IL10RA, DDX10, C11orf65, DIXDC1, ATP5MG, RDX, EXPH5, APOA5, NKAPD1, DDX6, CD3D, NXPE1, TTC36, ZC3H12C, APOC3, BACE1, FOXR1, TMEM25, UPK2, LAYN, RBM7, ZPR1, CADM1, KMT2A, C11orf52, CEP164, FXYD6, BCO2, SIDT2, SIK2, PLET1, APOA1, POU2AF1, POU2AF2, ZW10, SLN, CFAP68, GUCY1A2, CXCR5, ACAT1, CRYAB, ARHGAP20, BTG4, ALG9, SIK3, TMPRSS5, PPP2R1B, BCL9L, HOATZ, USP28, CLDN25, TREH, UBE4A, TMPRSS4, PIH1D2, IL18, PHLDB1, MPZL3, TMPRSS13, POGLUT3, ZBTB16, FDX1

Column: 12885_2023_11095_MOESM5_ESM.xlsx-del_genes_conf_99-5q14_3
Caption: Supplementary Material 5
Genes (215): SREK1IP1, CHD1, TICAM2, KCNN2, GIN1, SKIC3, KGD4, SERF1B, HSD17B4, TAF9, DTWD2, GCNT4, UTP15, NREP, ANKRA2, ZNF474, AP3S1, TMED7, MCC, SRP19, SPMIP10, RASGRF2, MAP1B, SLF1, MAN2A1, CWC27, CERT1, MAST4, ZCCHC9, MEF2C, PTCD2, MARVELD2, FAM151B, TMEM232, VCAN, SLCO6A1, CCNB1, SLC30A5, YTHDC2, GTF2H2, APC, CCDC125, BHMT, MCCC2, CENPH, BTF3, CDK7, SPATA9, GFM2, RHOBTB3, MEGF10, RIOK2, MCTP1, TBCA, CAMK4, PPIP5K2, CMYA5, LOX, ATG10, CCDC112, CSNK1G3, ARRDC3, ENC1, CENPK, LHFPL2, LVRN, POLK, TMEM161B, MACIR, SLCO4C1, F2RL2, KIAA0825, FAM169A, ZFYVE16, SSBP2, PRDM6, FAM170A, BDP1, TNPO1, SMN2, PJA2, ARSK, PAM, CAST, RPS23, SRFBP1, PDE8B, AP3B1, TRIM36, CCNH, DCP2, WDR41, JMY, FEM1C, CRHBP, EFNA5, NR2F1, POC5, SMN1, STARD4, RNF180, COMMD10, TENT2, PRR16, THBS4, ST8SIA4, FTMT, RASA1, ANKRD31, ELL2, TRIM23, TMEM167A, ACOT12, SLC25A46, CEP120, DMGDH, POU5F2, RGS7BP, ERBIN, ZBED3, CKMT2, FAM81B, PPIC, ADGRV1, ATG12, TRAPPC13, OTP, SERF1A, RGMB, ZNF608, SERINC5, FAM174A, C5orf63, CDO1, LIX1, SPZ1, HTR1A, FER, TMED7-TICAM2, CD180, HAPLN1, SNX24, REEP5, HMGCR, LNPEP, WDR36, LMNB1, GRAMD2B, GPR150, SREK1, PIK3R1, ALDH7A1, HOMER1, NAIP, ZNF366, ARHGEF28, TMEM171, FBXL17, PHAX, GTF2H2C_2, PPWD1, BHMT2, ERAP1, NLN, SEMA6A, TNFAIP8, F2RL1, SCAMP1, ARB2A, MARCHF3, EPB41L4A, TSLP, EDIL3, AGGF1, FOXD1, ADAMTS6, DMXL1, PCSK1, SGTB, SHISAL2B, XRCC4, DHFR, MRPS27, NUDT12, ANKRD34B, MBLAC2, LRRC70, CARTPT, SNCAIP, RFESD, IQGAP2, OCLN, LYSMD3, POLR3G, TMEM174, TSSK1B, NSA2, MSH3, F2R, HEXB, ARSB, PGGT1B, SNX2, SV2C, GTF2H2C, IPO11, S100Z, GLRX, FCHO2, COX7C, MTX3, RAD17, CETN3, DIMT1, ERAP2

Column: 12885_2023_11095_MOESM5_ESM.xlsx-del_genes_conf_99-3p13
Caption: Supplementary Material 5
Genes (185): ABHD14B, PDE12, C3orf18, FEZF2, MST1, MUSTN1, RPP14, MAPKAPK3, EOGT, HESX1, ARL6IP5, CNTN3, SYNPR, TAFA1, PSMD6, USP19, KLHDC8B, DENND6A, EBLN2, KCTD6, WNT5A, TWF2, NEK4, CFAP20DC, FHIT, PCBP4, IQCF2, EIF4E3, CACNA2D3, FAM3D, PTPRG, PRKCD, PRKAR2A, IL17RB, TKT, STAB1, TASOR, ITIH4, WDR6, PXK, ARHGEF3, KBTBD8, CACNA1D, DNAH1, ABHD14A-ACY1, MANF, SEMA3G, TUSC2, TMEM115, NT5DC2, TAFA4, MAGI1, IQCF5, SHQ1, GXYLT2, GPR27, PRICKLE2, IP6K2, PPP4R2, GLYCTK, PDZRN3, HYAL2, LRTM1, GNAT1, NISCH, BSN, IMPDH2, TEX264, SNTN, WDR82, CEP15, ZMYND10, C3orf49, ATXN7, GPR62, TLR9, ACTR8, THOC7, ABHD6, LSMEM2, GMPPB, FAM107A, UQCC5, RNF123, PBRM1, FOXP1, PROK2, RAD54L2, PDHB, CCDC71, IL17RD, IQCF6, GNAI2, ARIH2, MITF, ITIH1, INKA1, DCP1A, SLC25A20, SELENOK, RBM15B, GNL3, P4HTM, C3orf62, FLNB, RBM5, ADAMTS9, SLMAP, ABHD14A, SEMA3F, QRICH1, AMIGO3, STIMATE, ACY1, SPCS1, PPM1M, DUSP7, POC1A, NPRL2, TNNC1, HEMK1, SFMBT1, USP4, UBA3, ASB14, RPL29, BAP1, CYB561D2, HYAL1, STIMATE-MUSTN1, CAMKV, DALRD3, RYBP, SEMA3B, HYAL3, SLC38A3, CACNA2D2, TMF1, RRP9, CDHR4, ITIH3, LAMB2, MST1R, APPL1, RFT1, NDUFAF3, TCTA, SUCLG2, CISH, SPATA12, IFRD2, ALAS1, UBA7, TRAIP, RBM6, CCDC66, DNAH12, IQCF1, APEH, CADPS, RASSF1, NICN1, FRMD4B, DCAF1, IHO1, CHDH, DNASE1L3, GLT8D1, LMOD3, GPX1, LRIG1, IQCF3, MON1A, SLC25A26, ACOX2, ARF4, PARP3, AMT, DOCK3, IP6K1, ERC2, PHF7, RHOA, GRM2, DAG1
